Gene lists read by software from the paper's tables and supplementary files (Rummagene). Names were converted to human gene symbols, whatever the organism studied; row order is not kept.

Genes (21): ADNP, ALG12, CA5A, COL11A2, DGAT1, DHCR7, HPRT1, KMT2D, MMP21, MUSK, NOTCH1, P4HTM, PEX1, PIGV, PTPN11, PURA, SETD1A, STXBP1, TRAPPC12, WDR81, WT1
Column: 41525_2022_326_MOESM1_ESM.xlsx-Sheet1-Unnamed_7
Caption: made in 22/80 infants (28%) who had rapid ES in Phase II (Supplementary Table **1**)  Supplementary Dataset 1

Paper: PMC9441819
